Paper: PMC9732458
Source: Rummagene, which extracts columns of genes from supplementary tables. Genes are given as human symbols even where the study used another organism, and not in the table's order.

Column: Table_1.xlsx-Table_S7-Table_S7_Coefficients_from_logistic_regression_analysis
Caption: Click here for additional data file
Genes (7): IL1R2, NLRC4, NSUN7, LIN7A, ITK, ASPH, PLEKHA1
